Source: Rummagene, which extracts columns of genes from supplementary tables. Genes are given as human symbols even where the study used another organism, and not in the table's order.

Genes (10): COL3A1 COL1A2 COL5A2 COL6A3 COL1A1 SPARC COL12A1 COL4A1 FN1 PDGFRB
Column: medi-102-e35111.nxml--Name; medi-102-e35111.nxml--Unnamed_0
Caption: by Cytoscape software to build protein-protein interaction (PPI) network (Fig. 1B). Seventy-five nodes and **2**  Relationship between 10 hub genes of GC patients in cBioPortal databaseCOL1A1COL1A2COL3A1COL4A1COL5A2COL6A3COL12A1FN1PDGFRBSPARC

Genes (74): CTSB COL3A1 CDH11 COL5A2 SERPINH1 PDGFRB NRG4 SERPINE1 CXCL10 SFRP4 COL10A1 PRRX1 ATP4A ESRRG COL12A1 FPR3 TGFBI OLFML2B CTHRC1 TIMP1 COL1A1 FN1 FAP THBS2 COL4A1 C3 CPA2 TREM2 IGFBP7 PCSK5 CLDN1 SRPX2 THBS4 LAPTM5 MMD SULF1 RARRES1 MDK SULF2 PLA2G2A CYBB GASK1B COL6A3 MMP12 MMP7 OLR1 GREM1 PSCA ASPN IFITM1 GKN1 NOLC1 SPARC RCN3 NNMT CXCL1 CALU COL1A2 SLC43A3 CD44 CXCL9 TNFSF4 HMCN1 THY1 FCER1G PLAU CHN1 CTSK CDH3 CST1 PLA2G7 MFAP2 RAB31 GPNMB
Column: medi-102-e35111-s001.xlsx-Supplementary_sheet-SYMBOL

Paper: PMC10553055
